Gene lists read by software from the paper's tables and supplementary files (Rummagene). Names were converted to human gene symbols, whatever the organism studied; row order is not kept.

Genes (34): KANSL1, SUN1, UNC93B1, LRCH3, GLYR1, CAMKK2, OFD1, PCNT, BNIP3, ARHGAP29, ARHGAP31, NEK4, EPS8, STBD1, DAPK2, GIGYF2, RAPH1, RIPK3, ZC3H11A, RAPGEF6, ARHGAP11A, KLC4, ROCK1, GRB10, TBC1D9B, RNF169, EEF2K, CAMSAP1, SIK3, RFLNB, TFPI2, TOR4A, NHSL1, GLI2
Column: fphys-14-1149063.nxml--Gene_symbol
Caption: is strongly associated with proteins regulating autophagy, Ca2+/CaM signaling, Rho GTPases and cytoskeletal regulation (**Table 6**)  Proteins and peptides with increased or decreased phosphorylation from AC6 and associated kinases and pathways. The amino acid that was phosphorylated in each sequence is underlinedDAPK2NEK4GLI2KOG3577—Smoothened and related G-protein-coupled receptorsKOG0595—Serine/threonine-protein kinase involved in autophagyCOG5059—microtubule motor activityTBC1D9BRNF169KLC4ARHGAP11ALRCH3TOR4ACAMSAP1RAPH1COG0515—Serine/threonine protein kinaseSIK3KOG0583—Serine/threonine protein kinaseARHGAP29COG5022—Myosin heavy chainGLYR1KOG1904—Transcription coactivatorTFPI2KANSL1STBD1NOG253677—FAM47 familyCAMKK2NHSL1BNIP3COG0183—Acetyl-CoA acetyltransferaseZC3H11ARFLNBOFD1KOG1654—Microtubule-associated anchor protein involved in autophagy and membrane traffickingUNC93B1ARHGAP31COG5422—Rho guanyl-nucleotide exchange factor activityKOG1029—Endocytic adaptor protein intersectinGRB10KOG1862—GYF domain containing proteinsRIPK3NOG60689—left-handed Z-DNA bindingRAPGEF6GIGYF2EEF2KKOG0598—Ribosomal protein S6 kinase and related proteinsEPS8NOG05299—SCF-dependent proteasomal ubiquitin-dependent protein catabolic processKOG2546—Abl interactor ABI-1, contains SH3 domainSUN1KOG2687—Spindle pole body protein, contains UNC-84 domainROCK1KOG4807—F-actin binding protein, regulates actin cytoskeletal organizationKOG3530—FERM domain protein EHM2PCNTNOG258331—interkinetic nuclear migrationNOG234074—RS domain binding

Genes (5): DHX57, MCAM, MINK1, GAB2, OSBPL5
Column: fphys-14-1149063.nxml--AC2_unique_upregulated_proteins

Genes (21): LRCH3, OFD1, STBD1, NHSL1, DAPK2, ARHGAP29, CAMKK2, RAPH1, ZC3H11A, SIK3, BNIP3, CAMSAP1, ARHGAP31, ARHGAP11A, GLI2, KANSL1, GLYR1, RFLNB, TBC1D9B, RNF169, TOR4A
Column: fphys-14-1149063.nxml--AC6_unique_upregulated_proteins

Genes (6): EPS8, RAPGEF6, RIPK3, PCNT, ROCK1, GIGYF2
Column: fphys-14-1149063.nxml--AC6_unique_downregulated_proteins

Paper: PMC10011497
